Source: Rummagene, which extracts columns of genes from supplementary tables. Genes are given as human symbols even where the study used another organism, and not in the table's order.

Genes (62): AR, ARNT, ATF1, ATF2, ATF3, ATF4, ATF6, BCL6, CDX1, CEBPA, CEBPB, CEBPE, CREB1, E2F1, E2F4, EGR1, ESR1, ETS1, FLI1, FOS, FOXO1, FOXO3, FOXO4, GATA1, GATA4, GLI1, GLI2, HIF1A, HNF1A, HNF4A, LEF1, MAZ, MYBL2, MYC, NFIA, NFIC, NFKB1, NR2F1, PAX5, PAX8, PDX1, PGR, POU2F1, POU2F2, PPARA, RARA, RELA, SOAT1, SP1, SP2, SP3, SPI1, STAT1, STAT3, TBP, TFAP2A, TP53, USF1, USF2, WT1, XRCC5, YY1
Column: gkq149_supplementray_file_1.xls-TFactS_validation_Peng_et_al_SignLess-Analysis_file_Peng_et_al_txt
Caption: [Supplementary Data]

Genes (63): ATF2, ATF4, BCL6, CREB1, CREM, E2F1, E2F2, E2F3, E2F4, EGR1, ELK1, ESR1, ETS1, ETS2, ETV4, FLI1, FOS, FOXO1, FOXO3, FOXO4, GATA4, GLI1, GLI2, HIF1A, HNF4A, HOXC8, HSF1, JUN, JUND, LEF1, MYB, MYC, NFE2L2, NFIA, NFIC, NFIX, NFKB1, POU2F1, PPARD, PPARG, RARA, REL, RELA, SMAD1, SMAD3, SMAD4, SOAT1, SP1, SP2, SP3, SP4, SPI1, STAT1, STAT3, STAT5A, STAT5B, TBP, TFAP2A, TP53, USF1, USF2, VDR, ZBTB16
Column: gkq149_supplementray_file_1.xls-TFactS_validation_Terragni_et_al_SignLess-Analysis_file_Terragni_et_al_txt
Caption: [Supplementary Data]

Genes (19): CEBPA, EGR1, ETS1, FOXA2, FOXO1, GATA1, GLI2, HNF4A, NFKB1, NR2F2, RARA, RELA, SF1, SOAT1, SP1, SP3, STAT3, TBP, WT1
Column: gkq149_supplementray_file_1.xls-TFactS_validation_Doghman_et_al_SignLess-Analysis_file_Doghman_et_al_txt
Caption: [Supplementary Data]

Genes (67): ARX, ATF1, ATF2, ATF3, ATF4, CEBPA, CEBPB, CREB1, CREM, EBF1, EGR1, ELK1, ERG, ESR1, ESR2, ETS1, ETS2, ETV4, FLI1, FOS, FOXO1, FOXO3, GATA1, GLI1, GLI2, HIF1A, HOXC8, JUN, JUNB, JUND, LEF1, MYC, NFE2L2, NFIA, NFIC, NFKB1, NKX2-1, NR2E1, NR4A2, PAX3, POU2F1, POU2F2, POU5F1, PPARG, REL, RELA, RUNX1, SMAD3, SMAD4, SMAD7, SOAT1, SP1, SP2, SP3, SP4, SRF, STAT1, STAT3, STAT5A, STAT5B, TBP, TFAP2A, TP53, USF1, USF2, WT1, ZIC2
Column: gkq149_supplementray_file_1.xls-TFactS_validation_Fu_et_al_SignLess-Analysis_file_Fu_et_al_txt
Caption: [Supplementary Data]

Genes (48): AR, ATF1, CEBPA, CEBPB, CEBPD, CEBPG, CREB1, EBF1, EGR1, EPAS1, ESR1, ETS1, FLI1, FOS, FOXO3, GC, GLI1, GLI2, HIF1A, HLTF, HOXC8, ID1, JUN, JUNB, JUND, MYBL2, MYC, NFIC, NFKB1, OLIG1, PPARD, PPARG, REL, RELA, REST, SMAD1, SMAD3, SMAD4, SP1, SP3, STAT1, STAT3, STAT6, TBP, TFAP2A, USF1, USF2, WT1
Column: gkq149_supplementray_file_1.xls-TFactS_validation_Pohlers_et_al_SignLess-Analysis_file_Pohlers_et_al_txt
Caption: [Supplementary Data]

Genes (33): ARNT, ATF1, CEBPD, CREB1, CREM, EGR1, ETS1, FLI1, FOXO1, FOXO3, GLI1, GLI2, HIF1A, JUN, LEF1, MEF2A, MTF1, MYC, NFIA, PEG10, SOAT1, SP1, SP2, SP3, STAT1, STAT3, STAT5A, TBP, TFAP2A, TP53, USF1, USF2, XRCC5
Column: gkq149_supplementray_file_1.xls-TFactS_validation_van_de_Sluis_et_al_SignLess-Analysis_file_Sluis_et_al_txt
Caption: [Supplementary Data]

Genes (118): AR, ATF1, ATF2, ATF3, ATF4, BCL6, CDX2, CEBPA, CEBPB, CEBPD, CEBPG, CREB1, CREBBP, CREM, E2F1, E2F4, EBF1, EGR1, ELF1, ELK1, ELK4, ERG, ESR1, ETS1, ETS2, ETV4, FEV, FLI1, FOS, FOSL1, FOXA1, FOXA2, FOXM1, FOXO1, FOXO3, GATA1, GATA6, GC, GLI1, GLI2, HIF1A, HNF1A, HNF1B, HNF4A, HOXA5, HOXA7, HOXB5, HOXC8, HOXD3, HOXD9, HSF1, ID1, ID2, ID3, IRF1, IRF4, IRF8, JUN, JUNB, JUND, LEF1, MEF2A, MYC, NFAM1, NFATC1, NFATC2, NFE2L2, NFIA, NFIC, NFKB1, NFKB2, NFYA, NR2E1, NR2F2, ONECUT1, PAX3, PAX6, POU2F1, POU3F2, POU3F3, POU5F1, PPARA, PPARG, RARA, RARB, RARG, REL, RELA, RELB, RUNX1, SF1, SMAD3, SMAD4, SMAD7, SOAT1, SOX10, SP1, SP2, SP3, SP4, SPI1, SRF, STAT1, STAT3, STAT5A, STAT5B, STAT6, TBP, TEF, TFAP2A, THRA, TP53, USF1, USF2, VDR, WT1, YY1, ZEB2
Column: gkq149_supplementray_file_1.xls-TFactS_validation_Tatsukawa_et_al_SignLess-Analysis_file_Tatsukawa_et_al_txt
Caption: [Supplementary Data]

Genes (106): AR, ARNT, ATF1, ATF2, ATF3, ATF4, ATF6, BCL6, BRCA1, CDX2, CEBPA, CEBPB, CEBPD, CEBPE, CEBPG, CREB1, CREM, E2F1, E2F4, EGR1, ELK1, EPAS1, ESR1, ESR2, ETS1, ETS2, ETV4, FLI1, FOS, FOSL1, FOXO1, FOXO3, GATA1, GATA4, GC, GLI1, GLI2, HIF1A, HLTF, HNF1A, HNF1B, HNF4A, HSF1, ID1, ID2, ID3, IRF1, JUN, JUNB, JUND, LEF1, MAZ, MYB, MYBL1, MYBL2, MYC, NFE2L2, NFIA, NFIC, NFKB1, NFKB2, NR2F2, OLIG1, PAX3, PAX5, PAX8, PGR, POU2F1, POU2F2, POU3F1, POU5F1, PPARA, PPARD, PPARG, RARA, RARB, REL, RELA, RFX1, RUNX2, SHH, SMAD1, SMAD3, SMAD4, SOAT1, SP1, SP2, SP3, SP4, SPI1, SRF, STAT1, STAT3, STAT5A, STAT5B, TBP, TFAP2A, TFAP2C, TP53, USF1, USF2, VDR, WT1, XRCC5, YY1, ZBTB16
Column: gkq149_supplementray_file_1.xls-TFactS_validation_Vernell_et_al_SignLess-Analysis_file_Vernell_et_al_txt
Caption: [Supplementary Data]

Genes (123): AR, ARNT, ATF1, ATF2, ATF3, ATF4, BCL3, BCL6, BRCA1, CDX2, CEBPA, CEBPB, CEBPD, CEBPE, CEBPG, CREB1, CREM, E2F1, E2F2, E2F3, E2F4, EBF1, EGR1, EGR4, ELK1, ELK4, ESR1, ESR2, ETS1, ETS2, ETV4, FEV, FLI1, FOS, FOSB, FOSL1, FOXM1, FOXO1, FOXO3, FOXO4, GATA1, GC, GLI1, GLI2, HIF1A, HNF4A, HOXA7, ID1, ID2, ID3, JUN, JUNB, JUND, KLF16, LEF1, MAX, MEF2A, MITF, MYBL1, MYBL2, MYC, NFATC1, NFATC2, NFE2L2, NFIA, NFIC, NFKB1, NFKB2, NKX2-2, NR2E1, NR2F1, OLIG1, PAX3, PAX5, PAX6, PAX8, PGR, POU2F1, POU2F3, POU3F2, PPARA, PPARD, PPARG, RARA, RARB, RARG, REL, RELA, RELB, REST, RUNX1, RUNX2, RXRA, SHH, SMAD1, SMAD3, SMAD4, SMAD7, SOAT1, SP1, SP2, SP3, SPI1, SRF, STAT1, STAT3, STAT5A, STAT5B, STAT6, TBP, TCF4, TFAP2A, THRA, TP53, USF1, USF2, VDR, WT1, XRCC5, YY1, ZBTB16, ZEB1, ZIC2
Column: gkq149_supplementray_file_1.xls-TFactS_validation_Zhang_et_al_SignLess-Analysis_file_Zhang_et_al_txt
Caption: [Supplementary Data]

Paper: PMC2887972 (part 3 of 3)
